Gene lists read by software from the paper's tables and supplementary files (Rummagene). Names were converted to human gene symbols, whatever the organism studied; row order is not kept.

Genes (2466): NTRK3, DEXI, ZNF675, CEP44, DCLK3, XRCC2, GTSE1, MEX3A, DHCR7, EMX2, LRRCC1, BMP2, CDC42EP4, CHKA, HIP1R, INPP5F, LRRC37B, PHF21B, SLC16A10, RAP2A, XKR7, NHLRC2, NLK, CLGN, NETO1, CLDN9, MPV17L2, ENPP4, FAM241A, PRRG1, ZNHIT2, SNX5, STX2, CDR2L, RAP1GAP, CSNK2A1, MXD3, GINS1, SCD, AIFM1, ARSJ, KCNQ4, IGF1R, PBK, RMND5A, PARPBP, CLCN5, FRA10AC1, MBOAT2, RPP40, PIP4K2B, PCDH8, IPO13, KLC2, YPEL3, DCHS2, IDE, MYPOP, DYRK2, WDR46, SKIC8, PAXBP1, PLK1, TBCE, MORN2, TMEM245, SCML2, BMP7, AIF1L, PPFIBP1, SEMA3F, IFT43, PCDHB2, SLCO3A1, CENPP, PEX7, MTFR1, NAE1, ZNF605, GCDH, APEX2, THG1L, TUBD1, AFDN, TMTC3, CCDC24, FIGN, IL17RE, FBXW9, SUDS3, ALKBH1, COQ3, MRPL15, CCNJ, TFCP2, BRSK2, NPM3, CDK1, AKNAD1, BCLAF1, PRC1, OSBPL1A, LSM14B, NRSN2, DDIT3, MEGF9, GALK2, RAD51D, CAPNS1, PHTF1, BTBD3, ZBED8L, C8orf82, SLC39A3, POLI, MAPK7, EBF3, RCE1, CMSS1, WRAP73, SMAD4, SRSF12, ADAMTS14, METTL1, CADM3, SBK1, INKA2, GTF3C4, ARL6IP1, GLRX5, TAFA1, PRIM2, GXYLT1, MAD2L1BP, PKP2, ARMC6, CCSAP, RTKN2, ACOT2, RIMS2, TIGD7, CDC45, AIMP2, NUP43, RUNDC3A, LYPD3, IFT46, ZNF518A, TBC1D10B, PAX5, RCC1, DEPDC1, CRNKL1, NUMBL, ATAD2, YEATS2, H4C3, GRIK2, SPRYD4, TTC33, ZNF629, CNTNAP3, ZNF268, CNTN3, MARVELD2, DBNDD1, CKAP5, ZDHHC16, PNPLA4, DNAJC11, ENTR1, NDUFV3, ITSN1, SCGB2A1, ZC2HC1A, PSPH, KCTD5, CERS5, VPS53, CACNB3, PRKCI, LHX9, GLE1, LANCL2, IFT140, TROAP, INCENP, SLC2A8, DCBLD2, CREB3L4, SLC25A42, HOXA4, ZFP91, MIPOL1, CNBD2, DNAJC12, CALCB, RPGRIP1L, GLYR1, PDSS1, ESRRG, PIGU, GAL3ST3, CEP250, RSPH3, RBM15B, CYP46A1, SPTBN2, CNGA3, PPT2, ZMYND19, COA7, POLQ, TUBB8, NUBPL, ATN1, DONSON, SORBS2, TMOD2, TSC2, ANKRD18B, LIN28B, METTL15, NR2F1, ELAPOR2, CDC7, C17orf75, CTCF, LRRC38, ELMOD2, ZNF384, ZNF74, CPLX1, ALYREF, SARM1, ELP6, TRMT13, USP13, GARIN5A, B3GLCT, DUS1L, SHMT1, NPIPA1, ZNF45, PCNT, PARD6A, NSMCE2, ZMYM4, BRAT1, FASTKD2, FNDC5, ATL2, GATC, CDCA2, CABLES1, CCAR2, NPHP4, DPP6, NUDT2, NUF2, ANKFY1, PROX1, HIBADH, KIF2C, MBD3, PDXP, MTMR2, KIF11, ZNF586, LRWD1, PCGF1, FSTL5, DSG2, MACROD1, KLHL26, RETREG1, RFXAP, PPIL3, RAI14, SPICE1, BLZF1, ZNF827, CRTC1, HIP1, CDC23, DCAF6, MAFG, ZNF33B, GLB1L2, BARD1, KNSTRN, SACK1D, DENND2B, CDC42BPA, IQCH, CDC20, MAPKBP1, CNKSR3, FAHD1, SRPK3, SDC1, LSM11, RIBC2, TMEM209, LARP1, TARBP1, SGO1, KLF16, PEX6, B4GALT2, INPPL1, PCSK1, B4GALT6, FASTKD3, DMPK, ADNP2, UCK1, VKORC1L1, MCMBP, IRGQ, POP1, NOC3L, FLNB, ZSCAN31, ZP3, NECTIN1, SPDL1, ANKRD26, SH3GLB2, PDCD11, AUNIP, SNRNP48, DLAT, RCC2, B3GNT5, SLC44A3, RCOR2, SLC25A17, ADAMTS16, SOCS4, KLK11, BDH1, HEY1, VCF2, MAP7, ISLR2, CSNK1G1, PPM1E, TMEM223, CRACD, RRP36, UNC80, ZNF443, BRSK1, ME3, MED16, DNAJB5, CYP27C1, TCOF1, GRK4, BAIAP2L1, ZNF548, PIEZO2, TUFT1, SNUPN, UNC119B, ATL1, FBXO42, NFXL1, CCNG2, STX18, FAIM, LRRC40, TRIP11, PCOLCE2, FAHD2A, RALBP1, BSPRY, LAS1L, CACFD1, EFS, RPAP3, EGR1, RAB25, KIF15, MRPL16, MTURN, ADO, LRIG1, SKOR1, FGGY, NFYA, DYDC2, SEZ6, SKA1, ABHD17C, MRPL35, EMP2, TIPIN, ENDOG, THSD7B, MSC, KNTC1, ZNF844, ATAD3A, ANAPC10, ARMC9, TBX5, DNAJC6, KYAT1, RCL1, ATPSCKMT, ATP6V1A, BCAS3, PXMP2, THUMPD2, PIERCE1, CIT, KIF20B, FAXC, MECR, ARL8A, SCMH1, SOCS7, PPIL6, CDK20, PTPRT, ZNF627, KIF18B, CDK5, DOP1A, CD2AP, C2CD4B, GRXCR1, ZNF512B, PRR15L, USP49, AP2B1, TLX3, ZNF8, ZWILCH, GAL3ST1, ANKS3, LIN52, KLF4, PKMYT1, NCBP1, EMC9, ABHD17B, FAM222A, AHCTF1, ZNF670, LGSN, AOPEP, TMEM44, KPTN, KCTD3, C20orf96, TIMP2, PIGW, PUS7L, LSR, NHSL1, CNOT3, ZNF134, SORD, LGALS3BP, POLR3H, NAP1L3, RADIL, ABHD5, EPOP, MSANTD3, ATP23, HS6ST1, ACVR1, BIK, HPDL, EPS8L2, POPDC1, RPRD2, HRK, ABCB9, CEP41, RND2, RNF34, SMURF2, CEP295, SPATA33, TDRKH, WIPF3, MVK, SEMA6C, CHEK1, TDRD3, GSDME, CKS1B, NCAPH, TK1, MB21D2, ZBED4, HMCES, CCHCR1, RNGTT, ZBED3, NYAP2, GSE1, TMEM108, FASTKD4, GFY, PLEKHA3, FST, TRAPPC12, PPP1R1B, CXXC4, PSRC1, SLC12A2, MAGOHB, DNAJC24, CIAPIN1, RANBP9, CFAP57, PPP1R14B, NUFIP1, ZNF804A, ESF1, UTP14C, SYCP2L, LRP3, SKA3, ZNF414, SLC43A3, MAML1, JMJD8, PTGFRN, CCNA1, HS3ST5, TMEM198, HMMR, DLG5, CFAP20, SPRING1, BARHL1, LIN37, CTNNBL1, FAHD2B, ZNF408, QNG1, MIER3, KIAA0753, TPST1, DYRK1B, TSEN2, RNF8, SLC33A2, SPHK2, ZSCAN18, SEC61A2, RALGPS1, ZNF433, ELOVL2, ATP9A, RAD51, ZNF587, SNAPC1, CDC25C, ARHGAP39, ARID5B, IDH1, CNTROB, WFS1, BCAP29, TGFBR1, TNFRSF21, NKIRAS1, MATCAP2, FAM184B, RCCD1, DOLPP1, BEST3, KANK1, IMPACT, EPB41L4A, PLPPR3, SLX9, KIF18A, IRAK1BP1, NSMF, SMC4, CAMSAP3, SERTAD4, CTU1, DRC10, TMEM131, ACE, SPINDOC, FMNL2, COL25A1, ZNF518B, ALDH3A2, GRIN3A, SHF, VAPB, LMAN2L, ENPEP, C19orf44, RAB33A, ZNF532, FOXO6, AIG1, TAFA5, UTP3, SLC4A1AP, POT1, CFAP77, DYNLT2B, TDG, SLC7A4, TP53, NHSL3, KRIT1, SLC7A1, ZNF189, IQCJ-SCHIP1, CCDC127, ZFP64, ABHD3, NWD2, NOA1, ERICH3, METTL2B, NUDT9, LSS, ABHD10, BCAT2, ERCC2, ASTN2, FAM216A, NMBR, PSD, NUDT12, TIPE3, ZNF3, ZNF250, ORC2, FMR1, LARP4B, SF3B3, RASEF, JUP, PDCD7, RIMKLA, MYO1E, CSTF1, ARNT2, PLK4, FAM193A, TRIO, FEM1A, TONSL, RUSC1, SYMPK, WDR47, FOXC1, AARS2, ADIRF, ATPAF2, PTPRD, KCNH7, RANGAP1, FXR2, RELN, JMY, C1GALT1C1, SLC35E1, CACNA2D2, AGO1, WEE1, WDR76, RCHY1, NEBL, TSNAX, PGAM5, PPP1R8, GFI1, KATNB1, THOC5, MAST2, CLIP2, STIL, CYP2E1, PLXNB1, TLCD3A, RBM12B, EFNA3, FAM171A1, SLC35A5, PSMG1, NAV1, PRKG2, NCDN, PTDSS2, KIF7, TENM4, PEX5, ZNF248, SIPA1L2, COL16A1, RPP38, ARHGAP18, TMEM67, TAPT1, KHK, ALMS1, CHRNA1, USP7, CTSF, SNAPIN, PIAS3, ZNF764, POMT2, ASAP2, HJURP, H1-10, DIPK1B, CDC25A, NUP88, TRPM3, AGK, FNTB, PAQR4, LIMA1, CDH22, BIRC5, ACTR8, SVIL, UBTD2, LRRC73, NUP85, C11orf96, CELF3, LRRC10B, PEX5L, ZCCHC10, ZNF765, SPATA18, PLCXD1, TRPC1, RTL8B, PHF2, SPEG, SALL2, KIFC1, JAG2, MIX23, FJX1, PDCD2L, NCOA5, ENTPD5, SFMBT1, ZNF419, RTN4, ADNP, NCKAP5L, MAL2, HMGCR, ANKDD1B, ANLN, METTL25, VRK3, ARHGAP21, RMND5B, CHD8, ZNF12, MAGI3, MSANTD4, LARP1B, MYCL, ZC3HC1, KIF26A, TDRD10, CHD4, DYNC1I1, TTLL12, ARG2, CUEDC1, TRAPPC11, RCOR1, XKR4, FAM220A, HCCS, DNAAF5, CEP152, TRAK1, AHDC1, KMT2B, ZNF574, E2F7, MINPP1, WSB2, ZNF496, NDUFAF7, NCAPG2, RUNDC1, PGM2, GEMIN7, PHLDB1, ELL3, AP1AR, MRPL19, CDK5R2, SRSF1, TJAP1, NFYB, YTHDF1, GPC1, DUSP10, ADGRA3, ASNS, SYT7, ARFIP2, CFAP61, MBIP, GUCY1A2, H2BC15, LOXL1, COPS7B, MIEF1, PPP2R1B, GPATCH1, PGP, BCAR1, NR2F2, TXLNG, RBFA, PRPF39, BNIP1, ZNF300, LHFPL4, DHDDS, MCOLN3, SRF, P3H1, ACTR5, INTS14, RIMKLB, LAMB1, TMED8, SOWAHA, LRP6, MMP14, AURKB, GALNT7, TNS4, PTTG1, ANKEF1, CEP76, RHOB, CEP104, NOL4, GPR12, MICALL2, PM20D2, KBTBD7, ZNF599, TSPAN15, USP42, PPP4R1, COPRS, NDUFAF1, SDHC, MCM8, FBXL20, AARS1, GPR19, UNC5A, CLSPN, DCLK2, CITED4, LRRC43, POLR3G, C5orf63, TSKU, PROSER1, ZNF638, MAGI1, VLDLR, IGFBPL1, PHC2, FBXO36, THAP8, ASPM, FAM168A, SLC35F2, CDS1, POU3F3, MANSC1, B4GALNT3, TTLL5, DFFA, CYB5D1, GTF2A1, CTR9, HES6, SPINT1, SEPHS1, POGLUT2, EPS8, TRNAU1AP, JCAD, ZNF420, DDX52, FAF1, B3GALNT1, CASTOR2, PRR11, TULP3, ST6GAL2, SWI5, MRNIP, RGS12, NAV2, SETD6, GSTZ1, TWIST1, NUP188, RHNO1, PLEKHG4B, ASCC3, TMEM53, CHAC2, CCDC126, DYNC2I1, TJP2, PLS1, ARHGEF19, ADAMTS9, VIPAS39, PHLPP1, DCAKD, MPND, GATB, KRT40, B4GALNT4, ZC3H12C, HSPA9, PANK2, IRX2, KCNB2, MTCL2, GTF2H3, SLC31A1, ZNF793, MED1, GGPS1, PLAAT1, IFI27L1, SAP25, ATOH1, ESPN, RYK, CPSF2, UBXN8, RPA3, RAB40C, FOXP4, OGG1, DNA2, PRKAB1, AGPS, SOX12, UBXN7, E4F1, FAM114A2, TXNDC15, UBQLN4, PITX1, NPAS4, PWWP2A, SLC35D3, LAMA3, B3GNT4, GAB2, PUS3, CDC42BPB, KIF23, EBF4, XXYLT1, UNK, PHB1, KIAA1549, KHDRBS3, DBF4B, EIPR1, TMEM128, HSD3B7, TAF5, TENT5A, HAUS8, ZNF219, TUSC1, TFRC, PLA2G7, EEPD1, NAT14, DHRS13, OBSL1, BYSL, SRD5A3, DLGAP4, TACR1, RASAL2, HMG20A, TRMT5, ABHD11, TSC22D1, H1-5, TTC8, TRIM36, PACC1, TRIM46, CNFN, C9orf40, CENPM, RAD51AP1, BRI3BP, TUG1, WRNIP1, TTLL1, OTUD7A, DEPDC1B, DNAJA4, DVL3, RAB36, LONRF2, TIMM8A, ARMC10, SAXO6, ZNF528, GNA11, ZNF615, SIX4, HCFC1, MTNAP1, FAM219B, DOCK7, ZNF445, ORC6, CBFA2T2, KCNC1, ZMYM3, SCO1, IRF2BP1, MDC1, BMPR2, NECTIN2, SSBP3, ALDH6A1, FBXO45, SMARCD2, SNAPC4, LY6K, RAB23, BRD7, PAX6, TMX3, ARIH1, ZNF367, WARS2, SYTL2, GPRC5B, ZBTB8A, SLC39A14, SLC24A2, ATRX, RXRB, CBR4, ZNF711, DPY19L4, PPIL1, NEIL3, PPP2R5D, GID4, TRIM23, NAB1, SLC67A2, PURA, DISP1, PEX14, GFRA1, HDX, DMWD, C2orf69, GUCY1A1, PHF10, CNKSR2, POU3F2, OVOL2, NRIP1, VAX2, UNC13A, CREB3L2, CNTLN, H2BC21, PVR, SHPRH, FUCA2, DNAJC17, SCRN1, GIPC1, LZTS1, CACNA1B, SYT9, CHST10, LEMD1, ZCCHC8, ACAD9, METTL2A, MYBL2, CCK, SCML1, AEN, ZBTB12, BPNT2, ERC2, STRN3, ZNF569, TOMM70, MUC4, BMI1, RHOV, RABL6, MED14, CEP43, AVIL, SIRAL1, SV2A, ZNF460, MAU2, ANK1, COBLL1, SYNJ1, RTN4RL2, HSPA4L, ZNF282, PLPP1, PRMT5, TBC1D16, PEX1, GOT1, SLC25A14, PRXL2B, ADAM22, SETD4, MDH1B, MAB21L1, PAWR, PKP3, AMPH, EXO1, IRX6, KCNN2, SLC25A29, EIF3B, TMEM263, ERI2, ARHGAP11A, LEMD2, TCEAL2, ECT2, ZBTB33, ZNF184, HOMER2, GPC2, CLBA1, PAAF1, ELP4, VSIG10, NECAB3, HUNK, SMYD2, DNAJB12, STRN4, ATP8B2, MKS1, EIF2B3, TMEM168, LCA5, TRMT10A, CDC34, NTF3, ABL1, TBC1D15, HDAC6, TOR2A, CDCA8, HYLS1, EMC2, TTC5, EPHX1, POC5, MDFI, RNF14, ANKRD50, HACD2, SLIT2, PIGL, NDN, USP5, AFAP1, CLTCL1, ZNF772, SPPL2B, SEPTIN3, IFT122, METTL6, C21orf58, PFAS, MBTD1, VPS50, WNK3, FAM81A, SPMIP5, ORC1, SMG5, RBBP5, PXYLP1, SLC4A3, LIG3, SEMA4C, CEP72, AUTS2, MXI1, PIMREG, UBE2M, SETMAR, TMTC2, NUP37, BIVM, C1orf53, AAGAB, FOXM1, OSCP1, TBL3, ODR4, LIPE, SAAL1, CRYBG3, ADRA2A, DGKH, CSTF2, TMEM65, MOB3B, YRDC, GRK5, TRUB2, TBCD, SMPD2, BPHL, ASMTL, MNS1, HES2, MTPAP, UBE2C, OBSCN, EFR3B, DLX4, DKC1, DPP3, TMEM218, TMEM17, KIFAP3, EXTL2, RBM14, MTUS1, RIMOC1, WDR3, MIS12, UBL4A, NCS1, MARCHF9, CCDC40, MAMSTR, TOB2, KTI12, SMIM13, ZNF584, DMRT2, AMIGO2, C1QTNF1, DLL1, CLPB, CYP39A1, CTNND2, ICA1, FAM185A, SEMA6B, ZNF525, USPL1, FANCF, ALKBH4, SPC24, SLC4A4, UFL1, SMAD1, DIRAS1, PLEKHH3, DLGAP5, DLX5, DENND5B, ARHGAP32, DUSP15, WDR90, LUZP1, MAPK14, NMRK2, MRPS28, MAPK8IP1, CARM1, RPP25, MFAP1, SGCE, PDE7A, NPNT, CTPS2, RACGAP1, CRAMP1, JADE1, NSDHL, AMOTL1, SMARCD1, NDUFAF5, DRAXIN, MGME1, ID4, HNRNPD, ZW10, ARHGEF12, PKD2, KCNMB2, CDON, CCDC43, CCNB1, SNRNP35, BUB1B, ULK2, CDKN2B, HOXA5, EFTUD2, TAFA4, MANEAL, ORC5, SPPL3, EXD2, PGRMC2, KLC4, ENPP5, USP31, PEX13, CHCHD4, VPS37D, ZFP82, PPIP5K1, TOMM34, MPDZ, HSDL2, SLC39A9, TRIQK, CCDC66, MSL1, MATCAP1, AURKA, GOLIM4, PCLAF, C1orf159, HIBCH, CDCA3, CDYL2, FAM161B, SLC27A2, AGAP3, FZD7, FEZ2, RAD9A, CNIH2, EPB41L5, LRP5, AMMECR1L, EZH2, RBM24, GSTCD, PCCB, EML1, ZKSCAN8, COPG2, ZKSCAN4, NOL8, SHISA9, TUBB3, COA8, MZF1, L3MBTL4, SPAG1, SEPTIN8, SOX2, FUT8, RAD54L2, ADD2, NFIX, TNFAIP1, STAM, SCFD1, NEURL1B, MARCHF3, RBM12, DSCC1, C1orf50, SLC39A4, AMOTL2, CCDC3, STK36, MKI67, TLCD4, UMPS, RNF20, TACC2, MDN1, POLE2, FOXRED1, CLEC18A, SCN8A, ARK2C, SREBF1, ZNF830, TCEAL1, ARC, MEGF8, LRRC24, TEAD4, KLHL23, RPRD1B, ZNF462, ADGRL1, GEMIN5, SAMD4B, MFN1, PHOSPHO2, ZNF180, SLC37A4, CHUK, AGBL5, KCNG1, GKAP1, GTF3C3, CCDC51, MIER2, ERAL1, NSMCE4A, KIF3B, PLXNA2, EML5, L3MBTL2, BTBD10, SASH1, PTPRZ1, IGSF9, KSR1, TEF, ABL2, HIC2, DAB2IP, CBFA2T3, INTS7, DPH2, MED12L, CIC, ZMPSTE24, ST7, KCNQ3, LZTFL1, IRS1, PKP4, BUB1, C1orf198, BRD9, PARD6B, PNLDC1, AACS, EDC3, TAF9B, GDE1, GSK3A, PTPRF, NENF, TOPORS, ZNF551, REXO2, SCRIB, GPRIN1, AMH, SCN1A, LSG1, RMI1, GJC1, TTC21B, ARHGAP35, PRPSAP2, AP3B2, GPANK1, FGD1, MTARC1, CA11, UBE2W, GSPT1, GRM8, FAM174B, RABEPK, SPC25, RYR1, FBXO22, TMEM132A, B3GALT5, WDR77, GSPT2, TMOD1, CENPF, BOC, ATP2B3, FZD1, TTC9C, ZNF606, WDR19, RAD50, ZNF814, EIF4ENIF1, VWA5B2, RGS3, ZNF226, BPNT1, CASKIN2, YARS2, PSMA4, HSPA1A, UTP25, FAM43A, UBE3C, KCTD1, RBM27, EPHB4, PSMC2, OGFOD3, SDCCAG8, TAF1A, GIT1, MTERF2, CERS6, MRPS31, SLC22A17, CHEK2, ZBTB18, SIGMAR1, MED20, SAP30, DAZAP1, WDFY3, IRX5, SIX5, NMRAL1, ACVR2B, SYNM, FBXO46, CDH24, IMMP2L, EID2B, IQCE, F12, SLC35A3, HACL2, KRT20, SOX13, TPX2, NEXMIF, ID1, TYW1, TMEM186, ZNF691, TGS1, UQCC1, NFS1, CLDN3, LARP4, GOLGA6L9, PYGO2, SGCG, TTK, DIAPH3, DTL, MRPS18A, MKRN3, CCDC157, HDAC8, MMAB, C2CD5, BLMH, ST3GAL5, TRMT2A, EXOSC2, RUVBL1, WNK2, SLC33A1, PLEKHA6, SYN2, SH3GL2, ENDOV, ADAD1, POLR1G, MRPS10, MELK, BTBD7, ZNF57, FUT9, ERLIN1, CIP2A, ADRA2C, STK32A, MUC1, CAMSAP1, JAG1, MEX3B, HID1, CFAP20DC, PLS3, PDPN, DLK2, APIP, ASCC1, GNB1L, MTX1, INTS6, CENPO, ZYG11B, CACNA1G, CTIF, CRK, CCDC91, MRPL46, NEURL4, CCDC15, DNAJA3, TMEM184A, PJA1, PLRG1, SPIN1, GABPA, SMAD9, CASP3, GIGYF2, DRG2, FUNDC1, CHMP2B, ZNF286A, AKT3, TOR1B, A4GALT, WHR1, OXTR, CHRNA5, BLM, ZNF205, ACBD3, ZSCAN9, COQ5, STARD9, POU2AF3, MIS18A, RIC8B, RTN2, FHDC1, ZNF85, ELP1, KRI1, SOX15, SERPINH1, SFXN2, CARTPT, FANCA, MOCS1, G6PC3, DPF1, GNPDA1, DCTD, FANCE, DLX6, KLHL22, CENPA, CFAP119, POLA2, SORBS1, RBP1, ATAD5, MND1, ACADM, DNAAF4, RPE, CLK2, KIF14, LYPD6B, WWC1, ATG9B, NDC80, NEUROD1, JRK, PCDH15, RECQL4, BCS1L, ANKRD16, RTN4R, ZNF77, ZNF346, DUSP8, COBL, KLHL13, CNOT6, ELOA, USH2A, POLE, DNAJC21, FLVCR1, ZNF821, GRAMD2B, STOX2, SMARCB1, DPM1, ANKRD13B, ZNF117, FUBP3, RSPRY1, ETNK2, FSIP1, INSR, ANKS1A, ANKRD18A, LONP1, FANCG, SH3GL1, SYDE2, PDCL, ECI2, ZNF585B, WNT10A, TLE2, PPFIA1, DHCR24, CHAF1A, FBLN1, ZBTB44, GADD45G, HNRNPUL2, NPPC, WRAP53, TUBGCP4, ZNF502, LACTB2, SLC68A1, MRM3, PMS1, FMN2, GPALPP1, FAF2, GPR27, COPB2, SYBU, CBY1, EFNB1, TOX3, COL22A1, ARHGEF26, PIK3C3, BOLA1, TCAIM, ZRANB1, ZNF579, POC1A, TELO2, TMEM184B, VANGL2, ETFRF1, DBR1, SLC15A4, SETD9, KATNAL1, SYT14, WIZ, PANK1, UBE2Q1, SLAIN1, AMER2, LYPLAL1, SIRT1, JADE3, TTL, NAPB, ZNF473, MACIR, YJEFN3, CLASP1, TSLIG3B, PIGS, MRPS9, SNAP47, FAN1, TBCC, WDR35, RNF25, DRC4, SPR, ZNF256, KIF4A, SHE, TBL2, LRTM2, ZNF550, NEK2, PNO1, GRIN2D, DAGLA, PLEKHG5, SRCIN1, UBE4B, TMCC2, TADA1, MMUT, HIRIP3, FAM110A, UPF1, KIF27, NVL, ASXL2, EFNA5, NCOA6, DAPK3, NUP205, CEP97, SAMD1, NAA30, XRCC4, TMEM260, NLN, KCNC4, GPD2, SH3BP5L, CALN1, DACT1, VAV2, TCTN1, CPSF4, LCLAT1, CECR2, ARFIP1, F11R, PPP2CB, DPY19L1, MAP2K2, KLHDC8A, CERS2, OLFML2B, RBM10, CITED2, FKBPL, CDC6, CKAP2, ALS2, MED24, ATRNL1, CCNB2, SV2C, SLC18A2, KREMEN1, SCN3B, TEX9, BRD3OS, NARS2, L2HGDH, ZNF304, ZNF562, ZFYVE9, KLHDC10, TRAF2, GPR173, GPR143, GFOD2, DBNDD2, ZBTB11, PAPOLG, NME1-NME2, BDNF, CIAO3, ZNF610, PANK4, TCERG1L, PIGQ, UBE2S, KIFBP, ZDHHC9, ATP8A2, MYH14, GEN1, COQ2, ZNF398, PHF13, KNL1, PREB, MICAL2, SLC25A19, TOP2A, NXN, CENPW, IFT54, KCTD15, TMEM250, UBN2, WDR11, HAGH, CPEB1, PICK1, ADORA1, GPR156, LRFN4, CEP192, KDF1, DIPK2A, B9D1, TRIM59, BBOF1, RLIM, CORO2A, CELSR3, TRAIP, TCEANC2, ESRP1, TIFA, VGLL4, DNAJC25, ZFHX4, PHLDA3, CPOX, SCGN, NR2C2, ADAM23, TPRA1, FH, ZNF234, HEXIM1, KLHL42, SIAH3, CWC27, RNF113A, TRIP13, KCTD6, E2F5, C12orf56, MANEA, TTLL7, NFE2L1, POU2F1, NEMP1, DCN, HTRA2, SMC6, CYP51A1, NUAK1, ESPNL, CRLS1, SOCS6, BORCS8, PKD1, ZFYVE21, UBFD1, SPAG6, PSME4, PRR36, THAP10, SUFU, STAMBP, XRCC3, MCF2L, ZNF623, HOMER3, ADPRS, PNPT1, FAM131A, CDH7, YPEL1, DNAL1, RAVER2, KDM4B, AKAP1, ZNF232, DNAJC5B, DDX50, TMEM178B, RPUSD4, MEN1, STRBP, VPS45, AGAP1, HECTD4, IGFBP4, C1orf115, STUM, SLC22A15, ZNF566, GTF2IRD1, OCRL, MAN2A2, TRMT6, GPRASP2, CDK5R1, PLK2, ARV1, TTI1, ACOT13, MCC, PYGB, SAV1, HSD17B6, FAAH, POLA1, SLC29A2, ZNF337, VIP, BAHD1, NEDD1, SLC27A4, PUS7, GTPBP8, AQR, CENPL, LRP11, CPAP, RMI2, ELOVL6, KRT19, DOK6, ECI1, AP3M1, SLC25A22, MLLT1, ZNF543, CDH3, CTBP2, GPR6, MOSMO, KIF20A, PAXIP1, RNF121, SPIN4, LRRN1, PAGR1, SHB, PAFAH1B2, PXDC1, NDST1, UBXN2B, DDX55, CDC16, BRD8, FRMD4A, IFT81, PHLDB2, LCMT2, ASF1B, PTPRR, SHROOM2, RTL6, KCTD13, MTAP, PIGF, TNPO3, TBPL1, TOP3A, PAQR3, IMMP1L, SURF6, LZTS2, GRM4, ECE2, ZNF761, GAN, NOM1, NEK6, PAIP2B, RRM2, UBN1, MYB, LRRC45, PRELID2, CASP2, PHC1, C19orf47, DIXDC1, HLX, LRR1, MTA1, FOXO3, SHC2, PHRF1, DEAF1, SMIM18, LDAH, GPR137C, ALAS1, ZBTB45, ANKRD24, DBT, SGO2, MARCKS, PHF19, RHBDD3, HOOK1, SCNN1A, DYRK3, EPN2, CKAP2L, SASS6, TAF6, MGST1, C2CD3, TOP6BL, EVI5, ADCY1, FKBP9, MYT1, CDCA5, DVL1, RAB11FIP3, SMG9, DAG1, RAD54L, INTS3, ERCC4, NUSAP1, LHFPL5, HSD17B4, ZUP1, KATNBL1, ZNF48, PPFIA3, TMEM177, SRRM3, UACA, PODXL, GTPBP1, VARS2, PHF23, CDK19, NKX6-1, BRCA1, PRR14L, LNX2, GEMIN2, BRMS1L, GFM2, FGFR3, TXNDC5, ABHD8, ERC1, GLRB, WSCD1, LRRC34, TFB2M, FOCAD, MCEE, LOXL3, KMT5A, SPARC, RNF2, LGALSL, MAML3, TCF3, GFPT1, FZD6, VRK1, SC5D, RRP9, PABPC1L, BCKDHB, PDZD7, TMEM201, EYA4, DNAH9, MIS18BP1, PTPRN2, GEMIN6, ZNF768, EGLN1, TOX, DCPS, PDHX, ANAPC7, NAA35, DDHD1, CIB2, NHERF2, UBE3D, PPP3CB, CCNA2, MCM10, PPM1L, RAB39A, TOR1A, ZNF214, MTA3, NLE1, ALG14, BCOR, SARS2, RINT1, KRT85, APPBP2, LRP8, IWS1, ABCA5, CDH8, SACK1F, LRTOMT, PLEKHG4, ENTREP3, SCRT2, MRE11, ING2, CUL4B, SPAST, NIPSNAP3B, ZNF577, BAHCC1, HSPA14, GNG8, METRN, GRM5, RTL10, MARVELD3, DDX25, ADAM11, DBP, USP9X, FAM193B, MACROD2, TBC1D24, RAB15, PIAS4, WWC2, TM9SF3, CYB561, CELSR2, ZNF197, KCNH2, KATNA1, PHACTR2, MNX1, RAD18, TNNI3, GINS3, NT5DC1, MIB1, WDR62, POLR1A, OIP5, BCL9, TMEM231, FASN, ARHGAP33, CRIM1, CDIN1, RASA1, NSG2, CHTF18, TRMU, YTHDC2, GNAI1, TBC1D30, SPAG16, NPTXR, ENC1, PRRC1, AHCYL1, E2F2, UBE2O, ANTXR1, TRIP4, SLITRK1, DPH6, PXMP4, HDHD2, MAPK8IP2, FNIP2, ZFTA, PRR19, OPA3, SOX6, CHML, INIP, ZSCAN26, COQ9, FAM111B, DHX29, RASA4, GPR4, FAM161A, RYBP, ZNF721, HEXIM2, TP53I11, OSBP, PEPD, NCAPG, NSUN5, CDKN3, GTF2F2, DRC8, POLRMT, LINGO1, AJAP1, IFT38, FKBP7, CCDC112, NAA40, UGT8, UBAC1, C14orf119, BCL2L11, LYSET, OTUD3, DCHS1, SERINC2, LRFN2, ZNF704, CNPY1, DROSHA, DYNLL2, ALG8, TMEM216, GNGT1, MORN4, MED7, SLCO5A1, DPCD, CORO2B, XPO5, URB1, INPP1, TRIM24, KATNAL2, THUMPD3, IQCC, PLPP4, HACL1, TXNL4A, SPAG5, EIF2B4, STYXL1, PLXNA3, STK39, MRPL39, BLTP3A, MRPL58, DCPH1, NEUROG2, PARD3, ING1, CTXN1, CCDC34, DNAAF3, ADAT2, MAP4K3, PRADC1, TOM1L2, SS18L1, MFGE8, MON1A, VPS52, ZBTB48, SLC39A10, FOXK2, RTL5, ABLIM2, DCLRE1B, GLRX2, CNNM1, SOBP, RCAN1, SERTAD3, NCKIPSD, ZSCAN21, DNALI1, NACC1, MB, ALKBH3, SGSM2, SIX2, ALG11, CNP, GCA, FANCI, ZNF700, FAM184A, CDK5RAP2, GPATCH2, ADIPOR2, MISP, FTSJ3, ZNF639, LAPTM4B, IFT74, CPSF3, HSD17B7, MMP11, CEP57L1, EID2, CDKN1C, GSTT2B, TRIM37, ZNF567, DDX1, SLC13A3, ZNF140, KIF19, METTL14, COQ6, GPN1, DNTTIP1, BACE1, EFNA1, PELP1, PUSL1, FDXR, TEDC2, ZNF354A, LARP6, NT5DC3, MDGA1, B9D2, MIMS1, IPO8, VANGL1, C14orf132, DLG3, NDRG4, NEDD4L, ALDH16A1, RCBTB1, CPEB4, EYA2, PIK3C2A, EEF1AKMT1, DOT1L, CLEC18B, CENPE, MTMR4, CDKN2AIP, CLPTM1L, GPSM2, CRKL, FANCC, HECW2, BET1
Column: ADVS-12-2406624-s002.xlsx-Table_S2-Unnamed_25

Genes (178): HNRNPA3, ZBTB20, PSMD4, MIA3, G6PC3, TNFRSF13B, SLC39A8, IGF1, FCGR2B, CALM2, HSPB1, DUT, TMEM147, CTSW, TAP1, CLIC1, CREG1, SET, ERN1, DST, RALGPS2, PTK2B, AIG1, TPP1, METTL9, SIGMAR1, DDRGK1, SNRPG, PRKD3, LSR, IL6ST, LAMP5, SNRPD1, AHNAK, ALDH1L2, NHP2, PPIA, TXN, FUNDC2, C19orf53, PMEPA1, BRK1, ZCCHC7, ZFAND6, LSM4, BMI1, SLC1A4, GINM1, SUMF2, JUN, BMP6, ASNS, PSMB4, PELI1, SIVA1, DBI, CD47, RNASET2, MRPL24, GPI, HSPD1, CCT3, TUBB, ZFP36L2, AKT1, SLC38A1, TMT1A, SCAMP5, CNPPD1, CYBB, SLC1A5, TSC22D3, COMMD3-BMI1, BBX, AP1S2, DUSP5, IFI6, RHOB, FKBP5, P2RX1, DNAJC1, ARPC5L, FCRLA, IFI16, GPAA1, ARHGEF2, BCAP31, HSP90AB1, P4HA1, SNRPE, IL6R, BST2, IFITM1, COMMD3, CTHRC1, AMD1, FXYD5, COX7B, PEBP1, PSMB7, GSPT1, BHLHE41, ARHGAP5, CCT5, LAPTM5, UBE2E1, ALOX5AP, IMPDH2, MYL12A, CCT6A, RNF187, BCL2, SOD1, HSPA9, SYNGR2, CCND2, SNRPF, PMVK, LMNB2, ITGB7, IRAG2, ATP11B, TMC6, PLAC8, NFE2L1, MT-ND6, NDUFAF8, HSPE1, H1-2, COX20, ALDOA, TRMT112, HNRNPDL, DNAJC19, SPN, PCNP, CERS2, FOXN3, LDHA, USF1, CAPN2, APEX1, SMC4, STT3A, PDCD5, PLP2, MRPS21, DEPTOR, SLC3A2, PPA2, TBXAS1, LY6E, EVI2A, UBE2E3, RTN4, ST8SIA4, ALG2, C1QBP, TMX4, CCND3, BUD23, CD180, IFT57, HLA-F, CD53, NME1, ATP5F1D, KLF2, IRF2BP2, TUBB4B, JUND, RAPGEF2, GGH, ST3GAL6, INSR, ITGA4, CADPS2, DPM3
Column: ADVS-12-2406624-s002.xlsx-Table_S2-Unnamed_26

Genes (724): ZNRF1, BLCAP, HID1, CSNK2A1, CMTM8, ATP6V1D, LRIG1, KCNB1, PDXDC1, FGF12, ABCB4, GDI1, SCRN1, SCAMP5, MAP3K2, DCTN4, UVSSA, CYP27A1, NAF1, FOXA2, DNAJC12, ALPK3, MGRN1, USP2, ZNF33B, WDR1, PPP1R3E, TMOD2, MPP1, NOL4L, SCAPER, SH3TC1, ARPP19, ABHD2, USP27X, CCDC186, MAP6, NPW, XBP1, UBE3C, BDH1, TENT4A, ARHGEF40, SREBF1, ARAF, NACAD, UNC80, OPTN, ZNF655, ICA1, EHBP1, JPT1, ANXA7, PARP6, TARDBP, BRAF, ABCC5, MAPK14, PCNX4, STX16, NRDE2, MAP2K3, COBL, NRXN1, CYP3A5, GFOD2, MDM4, RASD1, A1CF, CSRNP1, BTBD6, GPRC5A, AMN, PITX2, ATCAY, ENO2, EGR3, GATAD1, HRAS, RAB5B, KCNS3, PARM1, SSBP4, RAB3IP, KDM5C, SMARCD1, SLC18A2, SMARCA4, ADNP, PTPRA, KIAA1191, TMED8, SLC6A15, NAPA, WDR59, DNAJC5, PCMTD2, DCAF7, GNA11, PROX1, PRKAR1B, KIF13B, PPP2R2B, AP1M2, MAML3, SCG2, CBFA2T2, KCNJ3, SH3YL1, GK5, LASP1, GCHFR, ATXN2, OXCT1, ZSCAN18, PWWP2A, MYT1, FBXL17, DPP10, NUDT16L1, RANBP2, HDHD3, BPHL, INA, ASL, ANGPTL3, TNK2, CAMK2N2, VAV2, HSPA9, LRP11, DZIP3, FAM167A, DENND5B, GOLPH3, DUSP4, MAP3K4, PKP2, NAIP, TMEM65, SEC24C, DLG5, AGO3, UBE2QL1, CDK13, SLC7A14, MIA2, STXBP1, CPSF7, CLSTN1, HOMER1, DCX, RFX2, TRIM33, BLMH, GBA2, RHOU, GRIA2, PPP4R3A, TSR3, CD2AP, MYT1L, C12orf75, LENG8, SLC25A46, FAM120A, PTOV1, PPIF, EPHA10, PISD, SORBS2, TOP2B, MYO15B, KIF3A, FAM50A, AFDN, BICD1, BCOR, ACTL6B, PI4KA, SIK2, ZMAT1, MCF2L, RBM47, STMN2, ANKRD36C, BKGD, GPRASP1, PCBP4, ATP5F1D, PLEKHA6, TNFRSF11B, C1orf210, UBN2, NBEA, ATP6V0E2, GSTO2, TRNP1, ZFAND2B, LPCAT1, PILRB, NR4A3, NCKAP5, RANGAP1, KCNH2, ALDH1A2, POGZ, PIAS4, PRXL2A, RNF114, RET, CBFB, STX1A, NPTX2, PAFAH1B3, RPRML, GFPT1, VPS54, RCOR1, IVD, SYT11, MTREX, CASZ1, TMEM192, GCH1, ARHGEF9, PPM1A, SPINT1, LY6H, PREPL, EIF4G3, SLC7A8, ZNF3, CACNA2D1, ZBTB4, LYSMD2, MEAF6, HOOK1, RGP1, MINK1, SLC7A5, ZNF587, CYRIB, ABTB1, NSF, SPOCK1, SMOC1, RALGPS2, MAVS, CNIH2, ITCH, TSC2, ZNF793, RAB27A, SAMD11, RIMS2, SPPL2B, EPS8L2, TMEM63C, GALNT10, STON2, BTG3, FBXO33, FBXO34, FBXW4, LONRF2, MIGA1, SPEN, ABCD4, MISP, SYT14, TERF2IP, CDC42EP4, EEIG1, KPNA6, KCNK10, HIPK2, CDX2, TMEM132B, CRY1, TSPYL4, UNC5D, NOVA1, RABL6, SIGIRR, PAWR, PFKP, MAL2, CXXC4, MOAP1, CDC25B, HR, ZDBF2, PTPRN2, SLC25A25, TECPR1, INTS3, AMPD3, CATSPER2, CDK10, MRFAP1L1, CLIP3, TUBB2B, PCED1A, FBRSL1, NMNAT2, LNPEP, HTT, MSI2, DSTYK, NEDD4L, MAPRE3, SRRM3, ANKS4B, SHROOM1, ETNK1, FOXA1, NSD2, SINHCAF, CXADR, BCAR3, RCAN3, PLXNA3, GNB2, ITPR1, NSD3, MAD1L1, MAPK13, SNTG1, ARHGEF26, TACC2, AKAP6, RAP1GAP, CTNNA2, HMGA1, TRAK1, CALY, AKAP1, NFATC3, PLEKHG3, QPCT, RFX3, FKBP4, SLC2A13, DMAP1, PTK7, SLC25A1, COQ8A, KIAA1217, DHX57, KIF1B, KIF5C, PAFAH1B2, FLNB, PLEKHA1, FAM131C, CDK5R2, GSR, DIP2A, DDX27, CLRN3, CENPB, MCOLN3, AHDC1, CLCN3, NPY1R, PLA2G12A, DYNLL2, TCEAL5, XYLT1, MAP3K11, IGIP, LARP1, MKNK2, PAPSS2, PNMA2, MAPRE1, TMEFF2, BTBD3, ECI1, RAB3D, PER2, CFAP70, RCAN2, HSPA4L, SRSF6, UBE2K, DUSP8, EXOC3, FMN2, CLPTM1L, DUS1L, SYNRG, CDK14, MAN2C1, NENF, ACADVL, DCAF11, AGR2, SYT5, SV2C, EZR, PLXNB1, MT1G, SLC38A1, GPRIN3, CELF3, KIAA0319L, KLF16, MARCHF6, SLC16A9, PRKCA, APBB1, PAK4, SLC12A7, AZIN1, ZNF33A, ARNT2, CDC42BPB, EIF3B, MTMR11, KIAA0232, C14orf132, EPB41L4B, METTL14, SV2A, C6orf141, HDAC9, MED13, PHF10, PPP6R2, STUB1, FN3K, MAP7D2, VTN, TBL1X, MFSD6, DENND4A, KIF21A, C19orf25, BTG2, ETFDH, SHC2, PATJ, H2BC21, EFHD2, SPATA2L, TRIM56, CHKA, MAPK8, MLLT6, SEZ6L2, USP11, MTERF4, PRLR, AP1G2, PTGES2, LRBA, NINL, MAPK8IP2, DSP, IL13RA1, PAK3, ZNF518A, NPTN, RTL5, ATG2B, ADGRL1, RGS4, TRIB1, SMPD1, ABCD3, SNRNP200, KMT2C, ATP2A3, MTSS1, SPG7, OSBP, MAGI1, ATP9A, CHD8, JAKMIP2, NEURL1, PPARA, NR2F6, SMIM14, IRS2, BEX5, CAMK1D, REEP2, POLR3A, PPP6R1, TMEM41B, CC2D1A, MIDEAS, NUMA1, CBX7, CACNA1C, DIDO1, HPCAL1, GRIPAP1, MT-ND6, SLC6A8, NCALD, ZNF91, EIF2AK1, CDC42SE2, TCEAL6, CDCP1, PER3, DISP2, SAFB, MARCHF9, CELF4, KPNA1, LFNG, N4BP2, LCOR, GLRA3, SGSM2, HACD3, TSPAN12, P4HTM, MOB1B, SYN1, KCNK5, DNAJB2, CD164, LY75, ACOT11, ARG2, SETD3, NDRG4, MGAT4B, VOPP1, SCD, CRMP1, KHSRP, VEZT, CCDC68, INTS1, DACH1, CLSTN3, PDXK, MAPK10, ACAP3, USP22, CLCN5, VSTM2L, RNF187, GSE1, MNX1, SGSM1, BAIAP3, GLIS3, NAB2, JUP, MFN2, PPP2R1B, SEC16A, SIRT1, FURIN, PANK3, ABHD18, SOX12, SFXN1, NEK9, TOX, ZNF622, PGP, GLYR1, WEE1, ENTPD6, ZNF331, SRF, ZNF721, FAM184A, GDAP1, ARHGEF10L, RESP18, CPNE1, SCN3A, MAB21L4, ABCC8, LARP1B, GNG4, CLOCK, DUSP18, IQSEC1, RICTOR, DMTN, PRKCD, ALDH1A1, RASGRP1, RUNDC3A, ARFGAP2, DICER1, GID8, SIAH2, SRCIN1, PLXNC1, ZNF44, ATM, ARID1B, ACAA1, ASB4, TOGARAM1, ANKRD17, SUPT6H, CES4A, ARHGAP10, NAPB, BAZ2A, CCNT1, SEL1L3, THRA, DNM1, ZNF609, B3GAT1, DACH2, KHDC4, PHC2, CERK, GTF2IRD1, FBXL15, SGPL1, CDC50B, SRGAP3, ARFGEF3, PTPRZ1, UBE2M, SEC23A, TSPAN13, CD82, ELAVL3, MARK3, UCHL1, DDB1, SLC38A10, ANKHD1, DIRAS3, MYEF2, TOX3, CTNND2, MAZ, PTP4A1, REC8, AP3D1, KHDRBS3, RBM23, NRCAM, RUNDC1, RALGAPA1, ASPSCR1, APLP1, GABRB3, TP53INP2, PCNX1, FBXO2, GNB5, RADX, HYI, PBLD, BNIP3, RETREG3, MT-ATP8, HNF4A, NEBL, KLHL1, SPATA13, RAP1GAP2, DGKH, TRIM9, ELL2, CPSF6, SLK, PHLDB2, ZNF326, TOB2, PRKAR1A, BCL9L, ARFGAP1, RABGEF1, DENND11, PNMA1, MAP7, GNAO1, SOBP, RGS12, PCLO, SSTR2, MYO5A, TMEM74B, FARP2, MARCHF8, PSD, CDIP1, EGR4, ZSWIM6, DCAF16, HSPA4, CDS2, YLPM1, PGPEP1, FGF14, BAMBI, ZC3H14, ARVCF, VWA5B2, UBR5, IRGQ, SOWAHA, ARHGAP35, VSTM2A, ATP1B2, FAM53C, TMED7, SRSF8, KCNMA1, RIPK4, MAN2A1, FGFR3, AGAP3, MBOAT7
Column: ADVS-12-2406624-s002.xlsx-Table_S2-Unnamed_27

Paper: PMC11831569 (part 7 of 10)
